Gene lists read by software from the paper's tables and supplementary files (Rummagene). Names were converted to human gene symbols, whatever the organism studied; row order is not kept.

Genes (12): CAMLG, ARF1, VPS41, SYS1, VPS25, MOGS, VPS35, ARL1, COG8, VPS52, RIC1, ARL3
Column: JCB_201006083.nxml--Gene_deleted
Caption: Both arl1Δ and sys1Δ proved to be synthetically lethal with spo7Δ (Fig. S1 and **Table 1**)  Vesicle-trafficking mutants’ effects on spo7ts nuclear shape and spo7 viabilityARL1SYS1ARL3RIC1YPT6ERV14COG8VPS52TLG2SWA2APL5GYP1ARF1VPS35VPS41GCS1GET2VPS25

Paper: PMC3002040
